Paper: PMC12339370
Gene lists read by software from the paper's tables and supplementary files (Rummagene). Names were converted to human gene symbols, whatever the organism studied; row order is not kept.

Column: 41380_2025_3011_MOESM2_ESM.xlsx-Supplementary_Table_1-Gene; 41380_2025_3011_MOESM2_ESM.xlsx-Supplementary_Table_1-Ensembl_gene_ID
Genes (101): CHRM5, COLQ, BMP5, STAT5B, SRSF3, BMP2K, CHRM4, CHRNA10, CNTFR, CHRNA3, BMAL2, CHRM1, NR1D1, CPT1B, SLURP1, NGFR, SRSF4, CHRNA7, GPCPD1, CHRNA2, BMP10, IL6ST, NTRK2, ACHE, NR1D2, SRSF5, BMPR1B, BMPER, CHAT, TOR1A, CHKA, BMP8A, CHRNB3, LHX6, LHX8, HNRNPH2, CHRNB1, SRSF6, BMP2, DYRK1A, BMP1, JAK2, CLOCK, BMPR1A, IL6, GBX2, SRSF12, ACLY, GBX1, CHRND, ISL1, SRSF10, BMP6, CNTF, CHRNA1, NTRK1, CHRNA5, NPAS2, CHRNB2, STAT3, NKX2-1, SLC12A2, SRSF8, RORC, BMP3, SRSF9, LIFR, BCHE, NGF, STAT5A, LIF, SLC5A7, RORB, SRSF2, BMAL1, SLC18A3, CHRFAM7A, BMP15, BMPR2, STAT1, CHRM2, BMP8B, PRIMA1, BDNF, IL6R, CHKB, SRSF11, CHRNG, HNRNPH1, RORA, CHRNB4, CHRNA4, SRSF7, CHRNA6, CHRNA9, CHRM3, CHRNE, PCYT1A, BMP7, SRSF1, BMP4
